Paper: PMC9241446 (part 27 of 50)
Source: Rummagene, which extracts columns of genes from supplementary tables. Genes are given as human symbols even where the study used another organism, and not in the table's order.

Column: DataSheet_1.xlsx-Supplementary_file_1-Unnamed_73
Caption: R-packages limma (28) and clusterProfiler (29) respectively. The gene set libraries for GSEA ( **Supplementary File 1**)  Gene set library for GSEA  Click here for additional data file
Genes (661): VAPB, EPC1, TMPRSS3, MYL6B, PITPNM1, PTPRB, SOX6, ANAPC10, THY1, CLSTN3, RPL8, CCL1, NDUFB2, TMEM225, KAT7, CSF2RB, TFAP4, COL4A2, IL18BP, TET2, CTBP2, VAMP4, ANAPC11, IL10RA, EIF4G1, RARA, ARHGDIB, PSMB5, SKP2, GGT1, ADNP2, PYCR2, HIF1A, GSK3A, MRPL41, PRDM16, ASPH, MDFI, HLA-DQA2, RAP1B, PSMB3, CBLN1, HSPA2, PLEKHF1, MAP1S, CDK7, ITGAM, TRIAP1, ZNF207, TNFSF10, OR8U8, CLCA1, RFC2, PSME3, RHOA, PRKAR1A, RHBDL3, SELP, KITLG, NDUFAB1, GNGT2, TTBK2, MYOZ3, CXCL2, CTRB1, PROZ, EIF3E, CRYAA, F2RL1, FOXC1, STK26, VEGFA, TMPRSS2, MT-CO2, IL3, MAPK9, NDUFA1, ZNF239, HMOX1, BIRC5, TIMP1, UBD, PCLO, SLC39A14, GNG10, ACTG2, MLH1, GATA2, AKR1B1, LDHC, RORC, SKP1, ELK3, TGFBR1, RAB8A, BAK1, ATP5MC1, INCENP, SNRNP70, C1QTNF3, IQGAP1, FMR1, NPC1, CDIPT, ACVRL1, PRAME, ALMS1, ORC2, CITED1, UBB, NKX3-1, TRPM1, B4GAT1, NME6, SRGN, IGF1R, CFHR4, PRKCZ, TAPBP, TFDP1, CAMK2B, CFHR5, OR52A5, CD3D, BMP6, MGST2, CLIC4, YBX3, H2BC3, RET, RAB3A, TOR1AIP1, HOXC10, ITPR3, ABCD1, CHAF1A, HTR1F, TNK1, KCNIP2, GNGT1, MT2A, SPA17, UGT8, NUSAP1, RAPGEF3, IPO11, CASP2, SDC2, BID, AGPAT4, NR1H2, MEOX2, SLC44A2, PDGFRA, KAT2B, RAB8B, ACOX2, PAX5, AVPR2, ZIK1, TBC1D3H, GP9, ENG, NCOA3, DVL1, ATP2A3, SAMD4A, AGER, ADGRG6, FCGR1A, TRPM3, ZDHHC13, KRT16, KMT2A, ANO4, ELMOD3, NUMA1, ADIPOR2, SLC26A7, BCL2, BBS4, MECOM, MTFR1L, PTK2B, CSTF1, TRAPPC9, PGK1, MT-CO1, CAV1, LYPD4, SOX17, BCAR1, CUL3, TMC6, POLR2I, PDZD8, LRRK2, TRAF6, NFKB1, JAK2, BECN1, ZNF256, GH1, CARD8, UGCG, HSPA8, RDX, IL3RA, LTK, CDC7, PRDX2, HTRA1, USH1C, EPRS1, REL, TRPC3, CXCL1, PPP5C, GAS6, FN1, CDKN1B, FXYD2, TACR2, PCBP4, IL1B, NME1, DDB2, SPRR1B, TBX1, FPR1, PIK3CA, TP63, GPR19, WNT1, LIPT2, FPGS, LAMA4, ENSA, HSPD1, GSK3B, CHTF8, PLEKHF2, GTF2H2, ATP5PB, ANXA4, KCNC1, FARP1, LSG1, NOTCH1, CDK5RAP1, ANGPT1, EIF4A3, LCP2, BST2, PTGER2, LITAF, ARF5, PDGFA, PRKACA, TLR4, TNFRSF1A, CROT, NUP62CL, GPAT4, ID2, KLHL13, RTN4, H2AB2, DDX5, ZC3H12A, HS3ST3A1, INPP5E, NDUFS6, DCUN1D3, CEP131, POLR2F, GFRA2, PSMB8, PRMT7, MCUR1, NOC2L, RHOB, C7, GLUL, PMAIP1, IFNB1, PLCG2, EIF4EBP1, GNB5, SCARB1, VPS35, NCBP2L, MAPK8, KAT5, TOMM5, FBXO5, GLP1R, TNFRSF11B, TIE1, GBA1, FLCN, ID1, FER, CD36, RDH11, NOTCH2, JUNB, RNF26, ATF4, HACE1, GYPE, ATP6V1A, ARF1, MPHOSPH10, GPM6B, UGT1A9, PDGFD, LGALS1, RUBCN, TGFBR2, CD44, LTBP4, BCAT1, RAD51B, BAG1, AXIN1, PDSS1, PLN, PAPOLB, RNF146, NUP62, TTLL3, WRN, RBPJ, ALB, ATP6V1D, MAPK1, IKBKG, BLOC1S5, SEH1L, CTSK, RIMS2, RHOQ, ARG2, JUN, PTGER4, CTSV, LILRB2, ADAM19, VAV1, SIPA1L1, HSD17B11, BTRC, NDUFC2, TBC1D3K, PSMF1, PDGFC, ITGA6, TWIST1, ALOX15, LIMS1, FGF2, ADA, PKMYT1, LAMA3, RNF135, RAP1A, CTSF, BNIP1, UBAP1, MRPS30, SDF2, HBA1, FBXO6, CCNB1, GEMIN8, RPS6KA6, LIPE, ITGAL, PXMP2, DHRSX, TRAIP, CDH26, ATP6V1F, SULT1A3, CACNG7, MAOA, EIF4EBP2, OPRD1, TAF4B, PPP2CA, EPOR, CMKLR1, CHMP6, PAFAH1B3, FPR2, RSPO1, HTRA2, SYT13, DAB2IP, WDR46, DDX6, STMN2, ITPR2, NDEL1, ECE1, DIABLO, CTSE, IL12B, MAOB, PSME1, ITGB3, VIL1, CLCF1, GCH1, DCBLD2, SSRP1, WNT9B, TOMM6, SIX3, ERMAP, POP4, TXK, FES, RBSN, RPL37, RPS27, ADAMTSL2, SMC1A, WDR33, RPS23, PIK3CD, NLRP2B, NPEPPS, WDR19, COQ8A, LTV1, LATS1, CX3CL1, RPS11, NFKBIL1, MAP3K12, MEF2D, WNT2B, INPP5K, TPST1, LPO, EDRF1, MDM4, FSHR, TUBB2A, SLBP, MRPS21, JAK3, BRIP1, RACK1, UBE2J2, TREX1, BCL10, SCAI, CLPP, FLOT2, ENO1, AP2A2, RPL9, BTN3A3, GATA3, CDH23, PCK1, VLDLR, PIGL, CCL23, ZDHHC2, RASGRP1, ZNF365, NCOR2, RANBP1, AKT1S1, PSMB6, DTWD2, WASL, SIX6, UBC, DUSP10, FGF8, DSTYK, SS18, MEF2C, RPL10A, SH3KBP1, GUCA1A, VPS26A, AGR3, FCGR2B, MRAS, ARF6, SOCS5, PPP3R1, SOS1, GLRA2, ARL4C, ITPR1, DUSP1, CTSW, ZPR1, FLT4, MUC13, RCC1, SMAD6, RPS19, NEDD4L, TRIM5, CSRP3, RPL32, MOAP1, RAPGEF1, SPRED1, PPP1R10, TXN, FGFR4, PLCG1, ARHGEF2, CDKN1C, RASSF5, PITPNB, RNF217, NCK2, WNT16, RANGRF, KCNJ1, MRPS28, UBA7, TBK1, RARB, CGA, PRKACB, MSLN, RPS27A, ART3, ABL1, BHLHE41, AGO4, TNFRSF8, SYMPK, ERCC2, CRB3, TNFRSF21, SOX9, ADRB2, KAT2A, BTG1, GSTT4, MAX, MAGOHB, HTR7, GNG12, GATA4, RASSF9, TSPAN6, PIK3R3, CCT2, NFX1, U2AF2, MAGEL2, MKS1, PSMB4, PIK3CB, NMUR2, IRF3, CACTIN, SERPINB10, PTPN11, BAIAP2, NTAN1, BIRC2, HMGB1, ARHGAP20, RAB33A, GATA1, MMP14, RPL34, SPHK1, PAX2, NCK1, POLR2L, IRF7, PDE6B, FFAR2, CDK6, CEACAM1, RIPK1, BMF, FAM20B, F11R, SLC22A6, MGST1, PANX1, ITGB1BP1, RAB6A, STAT5A, AP5S1, CLTC, FADS1, PSENEN, KCNC4, DHX9, CCL3, CACNG5, RPL31, CST11, NUDT12, CDH17, PAG1, SGCG, SHH, PDGFB, NUP50, ZRSR2, RORB, SUMO1, PTEN, MAP4K5, NXT1, TWF1, HSP90AB1, SETDB1, BBS1, ARFGAP1, UPF1, PSMB1, MGAT1, UGT2B15, MITD1, ARIH2, OPLAH, PPY, FBP2, FARP2, TAB2, ATG7, CD63, CAB39, INS, RAPGEF2, LAMC2, ARL2, NF2, CHN2, NLGN2, CD24, STK39, GPX1, PIK3C3, TOP1, PKD1L3, CEP43, STING1, BIRC7, PRKDC, RAC2, ENC1

Column: DataSheet_1.xlsx-Supplementary_file_1-Unnamed_74
Caption: R-packages limma (28) and clusterProfiler (29) respectively. The gene set libraries for GSEA ( **Supplementary File 1**)  Gene set library for GSEA  Click here for additional data file
Genes (642): RNF213, WNT2B, NF1, RPS15A, TIMP1, NUP133, PIP5K1C, C2CD5, PANX2, IL13, SLC44A3, HTRA2, NEUROD4, PRDX3, RARA, SOX18, CFHR4, H2AC25, VPS26A, NDUFA7, VAV1, GLRA3, NUP62, OPA1, BRAF, GRIN2B, SYN2, ATG5, DBNL, VPS41, POM121, SLC26A6, NEUROD2, GSTT4, GNG10, DYNLL2, ICOS, UBE2J2, EDA2R, TFF2, PRKDC, GAS6, LEPR, EIF4E, ACVRL1, RPS16, PTCH1, EP300, GPX8, PLCG2, PLPP2, MUC13, SPTBN4, PSEN1, RAPGEF2, SOX9, DDX5, TUBB, UFD1, MAPK1, MYO6, SOS2, FOXE3, WNT2, POM121C, MMP2, FPR1, SETD6, CCL5, RPL9, PKD2, ADRB3, CAB39L, OAS2, PIK3R6, CAMK1, NODAL, DDX19A, TPRN, LGMN, HSP90AB1, BIRC5, CDK1, ATG4C, CCDC39, ZNF24, TP53BP2, RHOC, BAK1, BCO1, CIRBP, CD36, CDK6, GABRB3, FLT3, BAG2, CCR8, TMEM208, CST9, CSK, LYZ, CCL19, PAF1, LYN, MED17, CYLD, MEFV, NPLOC4, OR10H1, SKP1, ACE, CALB2, PIK3CD, CHI3L1, IVL, MCM2, FABP1, DTL, CAMK4, BRD8, DOCK7, RNF207, POLR2G, BIRC2, PLD3, BIRC3, SLC7A1, CCNO, FBXL4, SIRPB1, TRIM72, KRAS, GRIN2A, CATSPER4, TMEM108, CLDN15, DEDD2, CITED1, IRF4, TMC6, DUSP2, CSNK2A3, PBK, DHX15, CBR4, BAZ2A, VLDLR, ING2, FASTK, PRMT6, CCL21, CAMK2G, ETS1, SETSIP, ENPP1, SVIL, OGT, SGCD, LIPI, HMGB2, MAEA, AGER, CAV3, IFIT2, BMP7, KCNB2, MCM7, WNT16, SOX3, DAB2IP, TTI1, LIMS1, TMEM33, HDAC2, CUL7, PHOX2B, GRM8, SOCS2, LYPD5, A1BG, HMGCL, NUP188, NME2, MACROH2A2, SEC31A, GMPR, FNTA, MMP26, ANGPTL4, PTTG1IP, CTBP2, RBPJ, EVI5L, TP63, CPS1, TNFSF13B, OR1G1, ANO1, EXOC8, JTB, GTF2H2C, KLRK1, CLEC9A, TRIM8, IPPK, NKX3-1, NR1D1, AGO2, MUC20, ZBED3, EIF5B, RAG1, PAN3, GOLGA4, CCNB3, PLG, RGN, GFRA1, ART4, ADNP2, APAF1, FBXO9, PIK3CB, FSCN1, CDKN2A, INTS9, MEOX1, RPS27A, GUSB, EIF4EBP1, SMAD3, RPL3, CTSZ, MAPK3, APOC3, THBS1, ADORA2B, RMI1, GHR, RNF146, VCP, ADORA2A, CD44, MUC12, RIMS2, TRIM27, LRRC55, RANBP1, OSMR, CD28, APBB1IP, TRIM32, PTPRC, PLCG1, ROBO1, ATP2A2, C9, PABPC1, PTPN2, ADGRL3, RAP1A, ARL6IP4, KRT14, MRPS22, XAB2, KIFAP3, IRAK1, SLC22A1, PPP3R2, RAB8B, BUB3, NFATC3, RPL35, PYGO2, FBXL3, ACD, NDUFB1, CDK9, MARK3, RAB4A, RPA2, PI4KB, SHH, CST3, PYDC1, ACAA2, BRAP, ADIPOR2, DAZ2, GTF2H2, SF1, DIS3L, AREG, HLA-DQA1, CYC1, MAP2K6, DSTYK, NPPC, CTAGE1, IFIT3, PTPRD, COPB1, HHIP, H3C11, ABL1, CD40, KCNK9, TRPM2, RAB7A, HDAC6, LARS1, RXFP3, TPH1, DUSP1, SQOR, POLL, FGF3, AXIN2, PPP1CA, NCK2, CTSO, VAV2, TOMM7, RPL36, GUCY2D, HSD17B10, EZR, ADRA1D, VPS39, UBB, CACNG8, KIT, RHOA, ARIH1, TLR3, JUNB, TGFBR2, CHMP1B, DHX58, TNFRSF11A, CYP19A1, TP53BP1, PIBF1, PARM1, RNF14, POLR2J, PRND, DEFB105A, GATA3, CX3CL1, ABHD2, CACNG2, CTSS, TRADD, PIK3R5, SEPTIN9, ARHGEF7, STK11, ENO2, MFSD2A, ZDHHC3, MAOA, MAPK8, MYOZ1, INSRR, PRKG2, ISOC1, GRPR, NME8, TGFBR1, FLOT1, NRP1, HBD, DBF4B, TUT4, NIPBL, ABHD6, PSMB4, TRIM71, RAB5C, ATM, AGTR1, CSTF2, SLCO1C1, NR3C1, GSTT1, UBL5, IL6R, MTM1, CUL2, PIK3C3, UBC, PSMB1, FAT4, OR56A1, ATP2B2, FSHR, ATP6V1C1, RHOU, FGFR2, MECP2, FGFR3, ZNF205, NR4A1, SEH1L, TAOK2, CCNE1, TAF4, PSMB6, IL1A, CD200R1, RAC1, KMT2A, PSMB3, AMZ2, ATRAID, VEGFD, AKT1S1, ZNF135, ANAPC11, UGT1A1, CDC50A, TRPM1, RPL37, B4GALT4, NXT2, VEGFB, KIF14, RNF216, TNFSF10, INPP5K, SPDYE5, CACNB1, OR14A2, ZNF207, RIT2, MRPS31, USP39, PPP2CA, DUSP19, PTGER3, HMGB1, TMEM88, COX7A2L, LDLRAD4, DVL1, IGF2BP2, PTPRU, NUP54, CEP192, RTN4RL1, TADA2B, PLAT, ALAS2, FAM234A, VEGFA, APELA, MBD4, TMSB4X, AGO4, BET1, SERPINB9, JAK2, CUL9, AZU1, HAUS5, WBP2NL, DUSP6, PHETA1, UGT8, PLCB4, ZKSCAN3, FMOD, ITGB3, RPS14, TACSTD2, LGALS1, ACACA, H2BC5, MRPL13, ING5, PSME4, PSMB2, RAB33B, PSMA8, PPP2R5A, AEBP1, RHOJ, AMIGO1, PRKACA, SIPA1L1, NEK2, PIK3R3, ORC1, CASP4, RPL31, SMAD9, SDHAF2, FYN, HNMT, CACNG6, STMN1, CORO1C, TOP1, POU6F1, ARTN, EEF2K, SOX4, RACK1, DUSP10, TLR4, RPS6KA6, ZC3H12A, CCR5, NCF2, MYLK2, MGAT4C, CBL, PARD3, ESD, FASLG, IFNLR1, PDGFA, COX6C, DNM1L, NR1H3, PPP1R9B, BCL10, APOA1, INS-IGF2, BRS3, RPS6KA3, BCL2A1, AP2A2, NCOA3, ARHGEF4, FICD, HNRNPA1, MUC15, TDG, IL1B, PTK2B, PDGFD, ARF6, PGR, GCM2, DYNC1I2, TMBIM6, CTSE, ARRB2, PLEK, ITPR3, BDNF, COL17A1, ATP7A, MRPL1, IQGAP2, SHANK3, ARPP19, NDP, TBK1, SLC38A4, TAOK1, SMN1, IL20RA, RPH3A, RPL5, RBM8A, NDUFC1, YWHAE, PTCH2, IKBKG, PDZD11, MRPS27, IFNGR2, CDKN1C, TRPM4, NMUR1, CCL26, CCL23, OPRD1, CUL1, MLST8, JUN, SH3RF1, SIRT2, UGGT2, RNF138, NR1H4, SPON1, TRIM56, ITPR2, IL12A, GRM6, AGR2, GSK3B, CYP2E1, PAX2, ARHGAP17, ZNF136, BCL2, PSMF1, KAT2B, CCNB1, RPS25, FGF1, PDE6A, H2BW2, MUC5AC, OR4K5, PPP3CA, DIRAS3, USH2A, HRAS, PSMB5, RPS27L, DCTN1, UBA52, CD74, TNFRSF9, CFLAR, PDGFB, CD14, PIK3R2, CSF1R, BRCC3, CALHM1, ZRSR2, IL19, CPT1B, GRIA4, BLOC1S6, MGST3, CDK2, HAMP, WNT7A, SIRT1, RPS6KB2, SOST, IL12B, GJA1, COL6A5

Column: DataSheet_1.xlsx-Supplementary_file_1-Unnamed_75
Caption: R-packages limma (28) and clusterProfiler (29) respectively. The gene set libraries for GSEA ( **Supplementary File 1**)  Gene set library for GSEA  Click here for additional data file
Genes (643): DOCK7, CCL18, IL12A, WNT11, PHB2, SLU7, ADGRG1, STIP1, UBA7, H3C3, NDUFAF1, GRB2, CDKN1B, FTH1, CX3CL1, NR1H4, CPXM2, RPL36, B4GALT1, NUP50, RPS4X, TBC1D30, LDHB, SLC39A13, U2AF1, ANKH, AMIGO2, TPD52, ATP6V0A4, VPS72, IGF2BP1, TIPARP, VEGFC, CENPE, CDC42EP2, RAP1B, KIT, RNF144B, CHN1, FLOT1, NPEPPS, LDLRAD4, CCR1, SHANK2, PRKCA, PDGFB, MPHOSPH10, BMPR1A, OR1E2, CLDN12, LIMS1, VAV2, ART4, CD44, FBXL3, CCL26, BUB3, IKBKB, SIRT1, S100B, PSMB3, RANBP2, LHFPL2, FBXO22, GTF2F1, TMEM132D, RIMS4, PIK3CB, STAT1, ERBB4, BARD1, IL1B, EIF5B, NDUFS5, HSPD1, ETFBKMT, RNF146, PRPF40B, TBP, CDC7, SFR1, MT-CO1, CFHR2, RHOT1, IL3, RILPL1, BMP8B, RBPJ, NLRC4, PPP3CB, CTLA4, FIGNL1, AGPAT5, BMP4, PSMB2, FOXM1, CD14, DDX19A, CEMIP, PPP2R2D, INPP5F, MAP3K12, CALD1, ATP6V1H, LCMT1, MDFI, PSME2, NDUFS8, TMSB4X, TGFA, PTPN12, INPP5J, NUP62, POLR2K, TYRO3, ANKRD17, RHOA, CTC1, ADD1, ARIH2, RAC1, MEF2C, H2BC17, NLGN3, RAB41, PIK3R3, HHAT, BAG2, PIP5K1A, COL3A1, AAMP, PLG, MAP3K20, TCF4, CD63, RRP1, PLCG1, P2RY11, TET1, C3, UBE2E1, MED31, HSP90AB1, PIK3R4, GIT2, IRS1, G0S2, RRS1, MKNK1, ZNF134, SCN3A, TGFB1I1, GADD45GIP1, SLC25A4, LRRTM4, F2RL1, ADRA1D, SFN, CD3G, SYDE1, RIPK2, CST8, APOE, TMTC2, BDNF, PDK3, NOG, UCHL1, SHC1, CXCR4, SHH, CCN1, FAM162A, GALR3, MAPK1, SCYL2, NOS2, PSMB7, PAN2, OR4M2, HDAC6, RBMY1F, LGALS3, ESPL1, KCNC4, CROT, SLC6A1, ERCC1, CDK5RAP3, SNX5, TGFBR2, GBF1, UNC119B, RNF217, NT5C1A, HAP1, BTG1, TAOK3, CLDN14, BLOC1S4, UAP1, GSTM5, MEN1, CD36, ARL8A, CUL1, LPAR1, RAB8B, ARRB2, EMP2, SLC25A2, MED19, CLN3, FFAR3, ZXDC, JUN, ALKBH1, RPS25, COX6B1, ALPL, TOP2A, ARF3, MRPL13, HAO2, FAF1, PLCG2, NFKBIL1, CSRNP2, NUSAP1, NEDD4L, GRK2, STK39, TUBB2B, PTPRS, CASP5, HOXD3, PRKG1, RHOV, RPS6KB1, PTPRA, PLCB4, PTPN11, CHM, AKR1C2, PTRH2, BMP7, NCR2, DHX8, GATA3, FGF4, VEGFA, TSHB, GPRC5B, TPT1, SULT1A3, PLEKHF1, NFATC2, TAB1, RAB33B, CSRP1, TFRC, IER5, SLCO1A2, RNF139, DDR2, LYPD1, ATP6V1F, ACTG1, RORA, FBXO6, CDK2, CUL7, HSPA2, NES, SLC7A5, HILPDA, RBM8A, CLIP2, RAPGEF3, CCL22, HSP90AA1, B3GNT3, ARHGEF4, PSMD10, PARP9, ATR, TSPAN4, PTPRJ, DCBLD2, ARHGAP17, CXCL8, PAX6, NIPBL, NOTCH2, PAX2, CRLF3, CD27, PSMB4, ITPR3, CSTF1, NFKBIE, ITPR2, EZH2, PDGFA, GH1, TXNDC5, BRD4, GAS6, PTGER4, GFRA4, OR10H4, EPS8L2, SKP1, SMG1, MAP3K11, PSMF1, ZC3H3, USF1, RPL4, KCNJ2, IFT54, OR56A5, WHR1, IL17A, CCL11, STK10, GTF2H3, VAMP7, AKR1B10, DDX19B, AURKAIP1, IFNG, GABRB2, CALR, CATSPER3, ABHD5, MERTK, EDA2R, PSEN2, SYT12, WNT3, BIRC3, PIM3, KCNIP3, CRB1, RAD51C, ARHGEF1, SPACA4, THBS1, TNFRSF11B, LGMN, PLPP1, RAC2, SCLT1, ENDOD1, CCL15, XDH, RET, DHX9, RPL7, LARGE1, LGALS9, PRDX3, TMEM109, CLN8, KIF3B, SIX1, ARF4, KAT2A, RPA3, RPL39, FKBP1B, LOC102724197, ICAM1, ATP7B, CCR5, SAMHD1, TUBA1A, RPS24, ACHE, ZBED3, UGGT1, LYN, POLD2, SORBS1, VTN, GRTP1, CCL19, CENPW, CHD8, TTN, TRPS1, PDK4, CACNG8, KAT2B, NRG1, MYOF, SRC, CFTR, PANX3, UBL4B, CD40, EIF2AK4, CASQ1, BLOC1S1, LBP, RPS13, DTWD2, ZDHHC17, LEPR, CPT1A, LDHC, PSEN1, TSG101, DAZ1, ASMT, KLK14, LPL, ASIC3, RFC3, CITED2, ALCAM, CERS3, TPSAB1, PSMB1, OSCP1, ACACA, SLC7A2, GATA1, RAPGEF2, HESX1, ACAN, PEX7, LYL1, PTPRD, CSNK1A1, GNB4, CDKN2A, KAT5, LRRC14, SIX3, BAG6, DERL1, PSME1, MAP3K14, RHOQ, DYNC1I2, LRRC19, HIF1A, CYP11B1, JCHAIN, RPS23, PPP1CB, OPRL1, BRCA1, TLR4, STUB1, FXR2, BIRC2, NKX3-1, CASP8, REG1A, MRPL18, FLCN, URI1, PIK3R2, PRB1, SPRED1, JMJD1C, EYA1, CRIPTO, PIGK, HRAS, PRICKLE1, CELF1, DRC4, LIF, RIOK3, ELOF1, TBC1D3H, NTMT1, PRKACA, SGCB, ITPR1, FADS1, CPAP, H3C8, FURIN, GMPS, CTSS, ADAR, ZNF257, TASP1, LIN52, PSMB6, RACK1, ITGB2, AP5S1, BLM, CTBP1, CASP3, ADAMTSL2, NLK, PECAM1, RANBP1, DHX16, F2RL3, DTNBP1, MAGEC2, WNT2B, SOCS5, SLC44A1, CTSD, PPP3R2, UBC, ZC3H12A, RIPK1, FLAD1, COL4A6, TGFBR1, PTEN, NMT1, HACD4, A2M, GDF9, SNTG2, SLC22A3, SCN9A, EPHA10, KCNE1, PIKFYVE, PRKACB, GNG13, MRPL48, HTR1D, CD24, HADH, ACOX1, ABL2, POLR2H, MT3, TLR9, ORC4, TRH, SIX6, UBB, WFIKKN2, GPRASP1, MC4R, SRGAP2, CAMK2D, MAP2K7, PI4KA, BRINP1, GPIHBP1, STK11, PTPRU, PIK3CA, RPL3, SOX4, EIF4E2, OR8K5, INS, RRM2B, IGF1R, PSENEN, MT-ATP6, OFD1, ZNF385A, CPLANE2, CCR7, TLR2, CAV1, ZDHHC4, PTPRR, CAMSAP1, TAB2, TRAF6, RAP1A, CAV2, SPDYE4, PIK3R1, RAB7B, CBR1, MRPS25, WAS, DDX4, LYZ, TAF3, SGPL1, HSPB8, MFSD8, SLC38A3, TM7SF2, RORB, THBS4, WWP1, PTGES, KPTN, PRDX5, VAV3, ARHGEF5, TRIM32, EIF4E, CDC14B, MB, ECT2, IRAK4, EPCAM, ADAMTS13, NDP, RNF180, MALSU1, MASP2, CCL4, LMAN2L, ANGPT4, JUP, FERMT2, SGCG, ANKRD1, SLC16A1, CDH20, NUP58, CEACAM1, RASSF2, PIBF1, NDUFB8, FGF1, FAM53B, BTN3A2, MRPL16, RAPGEF5, KMT2D, CCR2, FASLG, RTN4RL2, CD247, IFIT2, CDK1, SYN1, MUC15, CAMK2N1

Column: DataSheet_1.xlsx-Supplementary_file_1-Unnamed_76
Caption: R-packages limma (28) and clusterProfiler (29) respectively. The gene set libraries for GSEA ( **Supplementary File 1**)  Gene set library for GSEA  Click here for additional data file
Genes (622): SINHCAF, HTR1B, MCRS1, GRM5, LIF, IL2, TLR2, TOMM7, SOCS1, GPR37, SAMSN1, GUCY1B1, CPT1A, HMGXB4, HOXC11, NDUFS7, DIS3L, SLC22A2, TRPM3, STAT1, TNS3, STAP1, ADAMTS5, LRRK2, SLC24A3, NCKIPSD, RHBDL2, DDR2, RARB, CDKL3, BMPR1A, RPL37, VEGFA, GAB1, HTR2B, HLCS, RHOBTB3, PRMT5, THOC2, HACE1, HHAT, BRAF, HAUS8, WNT4, TNFRSF6B, HACD3, TMEM150A, OR1E1, PTPRT, ELK1, ACVR1B, SART3, HSPD1, PRPF40B, PSMD11, USE1, TAB1, KCNJ5, PIM1, DNM1L, CFHR1, ZBTB7B, FGF1, CTSO, PGS1, RAC3, MRPL49, CCL3, GFI1, GLRA1, NUP62, GFRA3, RGS7, BRINP1, ETS1, RHOF, RIPK2, B4GAT1, RAP1A, USPL1, NLRP2B, HIF1A, PCBP4, CCKAR, LAMB1, DENND1C, KRT13, HSP90AA1, MTDH, SRP9, CASP8, URI1, ATP2B1, EDN1, KLK7, ELL, RAC1, CD38, RET, SUV39H2, JARID2, GAB2, SLC27A4, SOS1, B4GALT2, LARP1, JUP, BRINP3, CDK5, IGF1R, DMTN, TIGAR, OPA3, PTPRB, PPP3R1, POLR2H, OR4M1, CD40, BTN3A1, SYDE2, CDK4, KCNMB1, DDX3X, ANAPC11, RPS19, ATP2A2, DDB1, HYAL2, PSMB4, KIF13A, LGALS9, ARHGEF2, H2BC15, NUMA1, HPN, GALR2, MRPS26, CD3E, ADIPOQ, BRSK1, PDGFA, RAP2A, TNPO3, DPP4, IL2RA, C2, RSF1, MESP1, LOX, FLT3LG, ADA, GRM7, BMP5, ATP6V1H, RAPGEF3, EIF5B, FGF5, RANBP3L, FEM1A, FADS2, FBXL5, NUP54, RARA, BCL2, FGFR2, FBXO5, ACHE, PCED1B, ITGA10, RASGRP1, WAS, ANKIB1, CACNG3, FOXC2, CLSPN, RHOT2, PIK3R5, LAMA1, SYNE3, CCL25, ATG7, OMA1, MAX, PHB1, SET, LMTK2, PAF1, GCC2, PRKACA, PTK2B, TXN, RPL6, PSMA8, MT-CO3, EHMT1, UBB, ATF5, DVL1, UBE2J2, NPPA, NFKBIA, ADIPOR1, PRICKLE1, SEMA7A, FXR1, ITPR2, CCNB2, ASH2L, MEF2A, ICAM2, IFT122, FOS, RHOU, FHIT, SGCD, TADA2B, ICAM1, PIK3CB, CHMP1A, RPS27A, C1QTNF3, INSL3, ATF6, RPA1, RAG2, EP300, ARMC1, RHOG, CCL5, ATP2A1, RPS24, GSK3B, PPP3CC, H3C4, ITGB5, CYP27B1, CLDN11, CRYZ, RAD51B, PRPF18, PPP2R2C, NPM1, RPL34, DBI, GET4, MCM3, PIK3CA, CDC42BPA, ACTA1, RAC2, ID1, NUP43, POGZ, ANO2, SLC22A8, GPER1, SEH1L, MYLK, LDHA, TACR2, UBC, DMAC2L, AIFM1, CUL1, FLCN, CST7, ACAA1, GYPC, GSTM4, EIF3C, MRPS28, MGST3, PSMF1, ATP6V1C1, CSTF3, AIDA, SOX17, CD58, PTPN12, POLD3, SGCA, DLC1, OR10H2, ATP5IF1, GTF2F2, RGS8, SRGAP3, PLEKHF2, DLD, TMEM164, DPP10, BIN2, BARD1, GTF2H4, RPL39, DHRS7, ITGAV, BMP6, CCL21, CAV3, CCL16, CGA, HSD17B8, SNRNP200, GHR, MAPK3, PRICKLE2, RPL30, NDUFS4, BAZ2B, RPP30, CEP43, UGT2B17, TLR4, POLR2A, CCDC12, EXOC5, GAS6, RHOA, RPL7, PIK3R2, PTGDR2, PDE2A, IFT140, CD63, ID2, NUP58, JAK2, SYT11, BUD13, RASSF2, SCN3B, POLK, PPARA, NFATC3, DDX19B, ATXN1, ISLR, MCPH1, RGS1, SLC25A29, MIXL1, CNOT12, STMN3, CPZ, C5AR1, POLR2I, TGFBR3, APOE, ARF1, SMAD2, LIPH, MRPL1, MYLK3, ORC3, NF1, PRPF40A, LIN54, PAPOLA, SPPL3, BLNK, VAV3, RNF216, ITPR3, NVL, SEC31A, COLEC12, FAM53B, AKR1B1, PPT1, GGT1, CD34, DUSP3, CPE, DEPDC5, LIMS1, ZC3H14, ERRFI1, ADK, CDKN1A, DQX1, SEC22B, INS, FGF2, NLGN1, ZYG11B, ROS1, FPR3, RMI2, ABTB2, LRTM1, GRB2, CDC14B, PGAM2, DHX9, DHX58, GATA3, GNGT1, HSP90AB1, SNX3, RBL1, UPF1, GYPA, CEP41, PRKDC, MYBL2, CD28, RPA2, SCN3A, EPHB2, GRK7, SNX2, TSPAN12, SHH, CASP10, PRSS21, LARS1, PEX6, F2RL2, ENO3, SOCS2, BBC3, UGT1A8, INHA, TLR3, IHO1, PSMB1, UQCRHL, WNT7A, PTCH1, AGO3, PLA2G1B, ATG4B, CIMAP3, CASQ2, ATM, PMEPA1, PID1, PRKACB, PRMT8, SIGLEC5, APAF1, ACACB, GK2, COL4A1, MYO18A, PSME1, NME7, PSMB3, AP1S3, DDB2, IMMP2L, NDUFA9, CSAD, RASEF, TMPRSS3, NXT1, GPSM2, GREM2, GNG12, CD44, CLIP1, TMEM115, GJA4, VEGFD, PIK3C3, FFAR2, CAMK4, IER3, SCYL2, STUB1, RPS15, MRPS6, BST2, RDH8, SEC13, ATP6V0A4, AXIN1, SCP2, CARD16, TFRC, CLSTN1, NBPF3, MMAA, PLCB1, ITGB1, DHX8, ROBO2, SECTM1, SLC44A4, NUDT14, GABRE, CAV1, BCL3, SLC17A3, IKBKG, IDE, BMPR2, APEX1, CCNB1, CDC14C, CFLAR, DAB2IP, ABL1, MLF1, PSMA6, ARF4, ATAT1, DUSP5, PIK3R3, FES, CYP17A1, MYO9B, FER, OPRL1, POLR2K, PLAGL2, FADD, CDKN2C, CTSH, CCL14, UPK1B, ITGB3, GDF7, RPL4, COL11A1, OTUD7B, CDK2, POLR2L, RPS26, CCR2, RAPGEF2, SUPT4H1, FARP1, SIRT1, DMBT1, HMOX1, MYDGF, OR56A4, FLT4, LTBP2, GULP1, EPRS1, HRAS, KIF3A, GHRHR, SLC3A2, GRM1, UBA52, C8A, BTG2, RPS4X, PTPN13, INPP5J, NDUFA13, IRGM, SPTBN2, EIF2AK3, FPR2, ELOB, GSTM5, ANXA1, PKMYT1, UBD, NBR1, UNC119, TGFBRAP1, SLC30A10, KAT5, RPL8, RIPK1, IPO5, ATP6V0A1, SH3PXD2B, CCR4, ACTG1, CFHR5, RPS10, GABARAP, SNX9, PSAP, DDX41, RHBDD1, LRRC15, ADAM23, RACK1, SOS2, HAMP, SOX9, PDP1, OR8K3, WNT2B, CD14, IFNGR1, LIAS, HAUS4, GIPC1, TREX1, CLDN16, GUCY2C, PSMB8, NRTN, GATA2, BNIP3, NOS2, MED30, MRPL11, IL6, CTSD, CX3CL1, DARS1, NOTCH1, CCL18, EPS8, ASH1L, TOGARAM1, OPA1, PLCG2, MMP9, WRN, GPR19, SDC4

Column: DataSheet_1.xlsx-Supplementary_file_1-Unnamed_77
Caption: R-packages limma (28) and clusterProfiler (29) respectively. The gene set libraries for GSEA ( **Supplementary File 1**)  Gene set library for GSEA  Click here for additional data file
Genes (627): RORA, TWF1, B4GALT1, STK11, STING1, CDKL4, GATA1, NPPA, PDK2, NPPB, TP53BP1, CTSL, ABL1, DIS3, MMP26, ETS1, REG3A, RAB33B, CLSTN2, RRAD, EYA2, UGCG, RPL34, SH3PXD2B, WNT8B, RAB13, USP36, PPARD, GOLGA2, PICK1, SIGLEC9, AP2A1, AMIGO1, TNPO1, INS, CDKN1B, IL18R1, VBP1, CD40, RANBP9, CHN2, TUBB4B, ZIC2, CARM1, ADAMTS4, TXLNG, PLCG1, TTC23L, BMP8A, FBXL5, OR4K3, RBM17, MCM8, GATA6, ACAA1, TOP1, BMP5, PTPRK, RSL24D1, PRR5-ARHGAP8, PAFAH1B3, ELK3, MAP2K2, PPP3CA, ATR, BMPR1B, BRCA1, FBP1, TPO, CTAGE6, TTC17, SOX18, GGT1, XYLB, FGF2, CFHR4, PKD1, PGAM1, ZC3HAV1, CTCF, VPS52, EGLN2, CSRP2, CASP1, SIPA1L1, TRPC1, PTPRU, ERBB3, ADIPOR1, ITPR3, SYNPO, H3C10, WIPI1, TTBK1, HAUS7, ILK, RIC1, IRS2, RPL8, MYOG, MBD4, CCL13, WWP2, EPB41L3, CALCR, SFI1, TNFSF11, TTC8, SMC3, PSMB5, NEUROD2, TCF7L2, RNF123, RIPK1, CILK1, SEC63, TOX, TNFRSF1A, TNFAIP3, PHGDH, PATJ, PPM1F, PSMB1, AREG, ATCAY, USP9Y, SPDYA, NUP62, RACK1, AKR1C3, ERCC4, GSTM4, LMAN2, PSMD10, ARPC1B, AXIN1, KIDINS220, PLD2, PTPN14, FABP4, AVPR2, NDUFS8, HADHB, PABPN1L, CD24, RPL38, NFKB1, ARHGEF2, TIMM17B, ADD2, JUN, MVP, NCF4, H3C1, GSTT2, C3, ERBB4, MT3, RPS27A, JUNB, RAPGEF6, ASAH2, MRPL46, CBY3, ACVR2A, CTTN, ZNF484, CARD9, LAT, DZIP3, PTK2B, IL10, PIGN, ATP5IF1, RPS29, AKTIP, SERPINI1, PSMB4, KLK6, RASGRP1, PIK3CD, LYPD8, SPTBN2, DPP4, CD3G, ATG101, PSME3, MLST8, CYC1, CDH22, PPP1R10, CAB39L, TFCP2L1, POLR2J, RPL32, NRP1, PIK3CB, PIK3R3, NLK, RHOA, CCL20, COX19, NDUFS6, RPS18, ANP32B, PCSK5, TRAK2, HSP90AB1, ENO4, VEGFA, NECAB2, LRRTM3, LTB4R, NFATC2, AKR1C2, CD274, YTHDC2, KLK3, HSD17B12, THOC2, PRDX1, UMPS, BCL6, DEFB104A, FLG, APOB, PLIN1, GALNTL6, SCN3B, DAPK1, TPR, IFIT1, CDK5, CDK3, HACE1, BRCC3, BRINP3, CEACAM4, MPHOSPH10, IGF1R, SLU7, MAP4K1, UBC, PLA2G12A, NOTCH3, SPTBN4, USP15, INPP5F, PLCB2, APOE, BMPR2, CDK1, BBS4, GORASP1, RPS10, IFNGR1, P2RY12, IL6, EIF4E, CALCA, MEP1A, ABCD1, CHMP1A, ECM1, RBL2, CLDN19, AKAP13, PHEX, CYCS, CAMK2G, PHOX2B, SOX2, ITPR2, PSMB3, C8A, CCL17, ZSWIM7, SIRT2, CEP70, WDR35, IGF2BP3, ITGAV, RPL30, VEGFB, BTG1, ATP6V0A1, PSMF1, RCE1, ARF3, PYDC1, MAP3K13, NKAP, FGF6, CASP8, RAC1, SFPQ, MUC16, KIF14, ELOC, EPHB3, LRRK2, COL4A3, ZNF136, FIGNL1, KCNMB1, RPL5, ECT2, JUP, UBB, PCTP, GRB2, CEP192, BCL2, CDK2, SOX9, CYP11B2, SULT1A2, NEDD4L, CD44, PDGFC, ACHE, ATXN2, UNC93B1, COX15, NCOA6, LOXL2, CORO1C, SGPL1, INPP5D, RBSN, RAD51D, CREM, SDC3, CPN1, DCUN1D1, ELAVL4, WDR33, HOXC10, SERPINB8, TM7SF3, KCNJ2, DDIT3, SGCB, CARD8, NCR3, SMURF2, PLAU, KCNMB2, TBK1, USP33, SNCAIP, CCR3, IKBKG, CD151, HLA-DQA2, PLA2G7, NRG2, CDH23, TNFRSF25, MDFI, BID, SNX3, PRICKLE2, PRMT5, MEN1, FPR1, MMP9, GATA3, LCP1, EZH2, CUL1, MSI1, BEX3, FGF9, LDHA, ALDH18A1, TAB1, QRICH1, HNF4A, ZYG11A, TAF2, CFB, MAP1A, MAPKAPK2, PELI2, NOS3, KDM4D, RBM4, DAB2IP, WASL, KLKB1, LAMA5, THBS3, MYH2, ZNF256, SOCS3, SLC38A5, RET, VEGFD, TAF1, NRXN1, PIK3CA, CACTIN, RPA3, PDE3B, HDAC1, VEGFC, PTPRR, PIP5K1A, ASIC1, SSH3, SOSTDC1, TAS1R2, DECR1, RAPGEF4, PER3, SIX3, ALDH5A1, DMTN, IL4, GOLGA4, ARTN, VAV2, PPP3R2, ITGA11, BCL10, ZNF254, TNFRSF12A, FOXC1, POP4, ATP6V0A4, PANX1, PSMB2, OR10H3, PCSK9, PDE1C, OSBP, POLR2I, VPS4A, STMN2, POLR2L, SEC31A, CASP9, RAB11A, CCL24, EPHB1, EIF4EBP1, DUSP1, TAOK2, SGK1, SNIP1, BHLHE40, TUBA1C, EP300, CAMKK2, KCNJ6, NKX3-1, RUSC1, RRM2B, OTUD7B, CRIPTO3, DHX9, SGCG, APELA, NFATC1, SYMPK, SRGAP2, ATP6V1C2, CD48, GRIN2B, THOC1, RPA2, JAK2, TMEM165, MRPL13, ITPR1, TH, ARL1, SLC40A1, SFN, ADIG, H3C6, CD8A, PRKACA, HDAC6, RGS2, MAP3K15, FFAR2, CLN5, CHD8, RIPK2, IL12B, MSTN, ATG5, CCN1, CHM, GSPT2, NDUFA8, GRIK4, ADRA1B, ALK, HSPA8, RPL36, CEP41, HAX1, EVI5, CTNNB1, YWHAH, SHC3, ZC3H12A, CSK, GTF2H5, SOX4, RASGRP4, CYLD, ZNF639, GIT1, GSTM3, GLRA1, LCK, BBS2, NRG1, PRPF40A, LYN, POLG, RGS8, NFKBIB, HIGD1A, PPEF2, EPM2AIP1, RHBDL1, FMOD, CCNB1, SLC7A11, ETV5, MRPS23, PGM3, HBB, EDA2R, IL1RN, NOS1, EHMT2, ARRB2, KRIT1, TRAF3IP2, EFHC1, CXCL3, LARP1, CTSG, KAT2A, COX5A, CD1C, RYR2, SLC44A4, CHRNG, PHAX, EIF2AK3, RPS16, C1QBP, WNT9A, MIER1, CLN3, MESP1, UGGT2, SSR1, MMP12, G0S2, SCARB1, SPHK2, SIGLEC5, SRSF11, RPL9, TRIM5, PSAP, RRP1, ATP6V0D2, OR6Q1, APC2, MRPS25, VTN, BLOC1S2, TAOK1, AGO1, KLHL13, OPRM1, RPL13A, HMGCL, BRAF, CBFB, KDSR, STRADA, DDX3X, JAK1, RIMS3, GSTM5, MKNK1, AKR1C1, MSN, PIK3R2, TERT, CDK6, GALR1, ANXA1, STMN4, DNM1L, MRPL18, FPR3, ABTB1, CCL16, CD27, MIB2, COPB2, MAP2K7, SLC25A1, OPRD1, HSPBP1, TNFRSF8, DRD2, FFAR4, RSL1D1, OR8K1, CAMK1, NR1H4, COPG1, NEB, CD14, MAP3K20

Column: DataSheet_1.xlsx-Supplementary_file_1-Unnamed_78
Caption: R-packages limma (28) and clusterProfiler (29) respectively. The gene set libraries for GSEA ( **Supplementary File 1**)  Gene set library for GSEA  Click here for additional data file
Genes (619): ALPI, SOCS6, IGL, ARHGAP18, ACE, RAB10, MCPH1, GCSH, DERL1, SMPD1, IL5, NDUFC2, RPS11, EGLN2, MIA2, CAMK1, VEGFD, SPTA1, SPHK2, ITGB1, KCNK3, CSF2RA, CHN1, IFNGR2, GNG13, OTUD7B, SCAMP5, PLCB3, MSI2, PIP5K1B, IL1B, HMOX1, LIAS, FLOT1, PAFAH1B1, MKNK2, PIK3R2, BRSK2, RYR3, LAMTOR1, SMARCC1, KCNB1, LPIN1, HSFY1, XPO5, COPB1, OR2AG1, HLA-DQA2, GSTM4, SPDYE6, EFEMP1, ERCC5, ROBO1, EPB41L3, RIMS2, INPP5K, NT5C1B, RILPL2, FYN, CNGA1, SIRT7, SGPL1, GPI, PTPN11, RCC1, EIF4A3, CTSB, MYDGF, RPA2, PSMF1, ARFRP1, TRIM8, POM121L12, IL25, DDX5, ENG, FXYD2, SOS1, JUN, GSTT2, CDKN2A, SNX1, TAB2, SGK2, GOLGA7, FAM89B, POLDIP3, SEC14L2, CCNB1, MID1IP1, LAT, CAT, HILPDA, ERO1A, IL12A, TCF7L1, RAB11B, PTPRO, NFATC1, PSMA8, KAT8, STAT5A, NDUFS7, FBXL8, GAL3ST1, ACADM, CASP6, PTBP1, TLR6, STK39, VCAN, MRPL47, NKX3-1, CEACAM4, POLR2B, MED13, RPTOR, SULF1, BTBD3, GAA, FGF3, AP1M2, SDCCAG8, ZNF253, PLD1, PTH1R, ASIC2, PRKACA, RPL34, POP7, CCL19, FBXO5, NRG2, MRPL13, NOTCH4, SIRT1, PIF1, SSH1, KCNJ9, CDKL5, SH3GL2, BRAP, MYBPC1, PRMT3, PDK3, WWC1, ARHGEF7, ZNF471, CLTC, HYCC1, HTR2B, PSMA7, RAPGEF2, KLK5, NDP, SEC61B, PIN1, GSK3B, TIMP1, PLCG2, MYO1H, CNPY2, TNNI3, PDE4DIP, NPPA, MRPL57, CDKN1A, SRGAP1, SHC1, ICE1, GSK3A, NUP62, DDHD1, COL4A1, ECM2, EGLN1, OR13F1, ADRA1A, IL18, CBY1, SLC7A14, PHOX2B, TNRC6A, ATP6V0A2, ATXN1, NDUFA12, OSMR, MAPK9, CAV3, KAT5, TF, CHMP1B, DDR1, LILRB1, GPX1, DUSP6, ENTR1, TRIM6, TAOK2, GBA1, PSMB2, CDK5R1, SPHK1, RPS28, KCNMB3, GTF2H1, HMGB3, BCKDHB, G6PC2, MAP2K3, H2BC12, TIMMDC1, SLU7, ATP6V0A4, MAPT, TRADD, CHAF1B, NEUROD1, THOC3, CDC14C, HTRA2, MDM2, STMN1, EDA, MAPK1, SLC33A1, TIMM13, SEMA4D, ATG4A, MEF2C, WNT16, SCGB3A1, CNOT12, RPS27A, SLC7A1, CLDN10, ZNF112, GRIN2B, SHANK3, TGFBR2, OR4K2, FABP1, ARL6IP1, COL3A1, GNGT2, RBM8A, PPP3CA, NR1I2, IQGAP1, PPARD, SOST, RMI1, MLX, GATA1, ALCAM, AAAS, CCL20, GPX4, ADCYAP1, GAB1, DNPEP, MTM1, NDUFS3, CDKL3, RBM3, FNTA, UGT1A7, WIPI2, DAP, YWHAG, SIRT2, RACK1, PTPN23, STAT2, NEDD4L, EZH2, LRRK2, TOP2B, CYB5R1, CCL15, PTGER3, C1QC, ZBED3, ARHGAP21, PACSIN1, PRKRIP1, SYNPO, EYA3, PPY, POLR2K, CIAO1, RAPGEF6, DEDD2, RPL32, PLD2, ADAMTS7, GRB7, STAT3, FBXL7, VAPB, DIS3L, C3, BBC3, PITPNC1, ITPR3, LFNG, ABI1, NDUFAB1, TPR, ITPR1, BTG1, CCR1, MT-ND4L, SH3PXD2A, NDUFS8, GABRB1, EDC3, CD3G, CST6, PTPRU, PCBP4, KBTBD4, TRPM4, ARHGEF3, IRAK1, VHL, SSR1, WASL, MECP2, CHN2, HCK, ASB13, WNT11, CROT, PPP3CB, RPA1, HRAS, ERBB2, NDUFS5, PIEZO2, PSMB1, IFT122, OR8U1, ACD, VTN, ZNF254, HAUS6, MAP1A, CTDP1, KCNIP4, PSME1, RPL9, FKBP1A, SLC27A5, KCNN4, RASAL1, SOX4, PIK3CD, PELI3, AKR1C1, HSPA8, APOA4, XDH, BRD4, CDK5RAP2, GSTM2, DTX3L, RPL38, RANBP3, NOS2, SOX9, CCL26, RNF126, PKD1, CAMK2A, GATB, JAK2, TMSB4X, SIGLEC9, WDR33, PRKACB, CD3E, DBNDD1, GPNMB, AP2A1, THBS2, IL1A, PSMD11, CTSK, POLR2J, RPL39, PLIN2, GRIK5, HHIP, SDC4, TGM1, ZC3H12A, MAP4K2, TIMM17A, CACNG7, PSMD13, DEFB114, COL4A2, RYR2, DUX4, EXOC4, ESD, GRM8, ANKRD53, SLC25A4, KCNMB2, BTN3A3, MYH2, SPTBN5, C8A, MCM4, CCR3, NODAL, RPS3A, CYP11B1, PLEKHO1, RPS4X, IFNB1, DNM1, ZNF135, DVL2, SFN, CSF1R, ATM, TRPM1, BDH2, ADIPOR2, GPIHBP1, LOXL3, STRADB, CD3D, GLI2, RHD, GUCY2F, TCF7, MSS51, DHX58, PLAT, MAX, RNF175, TRIL, SLA2, MAPK7, SGCD, ART3, RNF144A, TUBB4A, HSPB6, CST4, GIPR, PAX6, UBB, MIOX, GALNTL5, ICAM1, SOCS1, GFI1, PGAM2, ARF1, PSMB6, UBC, SGCA, CDK5RAP3, MAPK3, RIPK2, XCL1, CD38, EIF4E, STK10, ACVRL1, MRPL11, CACNG4, GPR26, FCGR2A, SIL1, OAS3, MAST1, MOAP1, RICTOR, MGST1, PCBP2, UCN3, GRM1, WNT8B, OPA3, TNFRSF4, PSMB4, RHOA, ASIC1, JMY, JPH2, SLC38A7, TNFSF10, ZYX, NUDT19, MYOG, GJA8, KLHL13, VPS35, PRKAR2B, NUB1, C8B, AKR1C4, TMEM108, ARTN, ROS1, ATAD2, RPL6, MRPL12, NF1, STAT1, PPM1F, GBA3, UNK, THBD, HRK, MTDH, SINHCAF, RHOJ, CCL23, TNFRSF11B, FCER1G, RASGRP1, BRINP2, FCF1, TTBK1, ARHGDIA, BRINP1, PDGFB, HAO2, ZNF483, GRM5, IL10, THBS1, F7, COPG2, SLC19A1, RASSF2, HMGB1, ARV1, TXN, PTPN13, LCP2, ITGB4, MAGI2, SYT10, GTF2A2, APOH, NEDD8, AP5S1, PLCB1, ADRA1B, MRPS26, RPS17, RASA1, TGFA, ATP6V1B1, HRG, TRPM8, TAF1, PECAM1, BUB3, VPS4B, GLI1, CALR, RHOD, SOCS3, HTR4, CXCL6, PLA2G3, PLA2G12B, PAOX, SEC31A, CASP4, UBAP1, PIK3CB, PSEN1, RARA, MAGOHB, FES, HIF1A, LRPAP1, IDS, NMD3, BMP4, WDR20, CYP11A1, FCGR2B, KIF3C, PHGDH, FASTKD5, HCAR2, USP24, ANXA1, NCBP2, APOE, KRT12, CASP12, RPL35, CDK2, PLEKHF1, COL6A6, RAB7A, PSMB7, BARD1, F3, CPXM1, HTR1A, CTSH, PTTG1IP, HNF4A, ADSS2, MT1M, PIK3R3
